Paper: PMC11803400 (part 2 of 2)
Gene lists read by software from the paper's tables and supplementary files (Rummagene). Names were converted to human gene symbols, whatever the organism studied; row order is not kept.

Column: cd-24-0187_supplementary_table_s7_suppst7.xls-spatial_c0-Unnamed_0
Genes (755): LPGAT1, SPAG5, RAB24, ACY1, PTTG1IP, VPS28, GNPDA1, NDUFB9, HP, RBM47, CES2, SLC2A4RG, TMEM205, GALK2, PRDX6, AOC1, UQCRC1, NDUFA10, RUFY3, KLHL24, RARRES2, SLC25A4, GOLM1, IGFBP4, ADIRF, FMO1, SLC22A2, TIMM13, AGT, SEMA6A, TFEC, GAMT, USH1C, PTER, SLC5A1, CAVIN3, CP, DDT, DHRS3, HNF4A, RIT1, PAX2, CIAO2A, PCK1, PJA2, SLC35F6, TINAG, TOLLIP, LGALS2, NNT, C19orf33, UGCG, DUSP23, AKAP1, ATP5PD, BCAP31, TMEM176B, PFKM, MICOS10, HINT2, PLA2G12A, PPARGC1A, SDC4, MDH2, CANX, DECR1, SLC5A10, HAGHL, ATP5F1D, GAREM1, RBKS, NBR1, CYB5A, GLS, SLC30A9, NAT8, SPP1, SAA2, TSPAN3, CYC1, GAL3ST1, ANKHD1, REXO2, ECI1, HGD, HIBADH, C1orf115, MTHFS, COQ9, SERF2, ARLN, PALM3, SPINT2, ZDHHC9, SUCLG1, GATM, EFNA1, MYOCOS, ACAA2, PCBD1, AFTPH, KSR1, CPEB4, PSMB4, NDUFAB1, PLEKHA5, ARRDC3, SLC5A12, CLUH, PNPLA2, CDHR5, BAIAP2L2, S100A11, HSD17B14, GOT1, ZMAT2, CLYBL, NEFL, GBA1, TRMT1L, ENO1, GABARAP, FOXJ3, MPC2, ESD, IDH2, IRX6, IDH3A, UGT1A1, VCAN, MFAP3L, AKR7A3, FARP1, NIT2, ANXA4, GET1, AQP3, WDFY3, TMEM200A, GPD1, ATP5ME, HLA-A, AQP1, PMVK, NDUFA11, CD24, UNC13B, RBP5, HNF1A, CYB5R1, MYO15B, PEPD, SLC17A3, RAB11FIP3, TLE5, KANSL1L, PEBP1, MACROD1, ASS1, DNPH1, ACAD11, HSPD1, CXCL14, NARS1, MICOS13, COX6B1, POLDIP2, GSTO1, NQO2, HS1BP3, TBL1X, HDDC2, PGRMC1, ACADL, TMEM106A, NDUFV2, COA4, QDPR, CYSTM1, ACACB, SPEF2, SOD1, HSPA5, NDUFC1, HNF1B, PHYH, TNIP1, HADHA, KATNAL2, MVK, TNFRSF21, AUH, STOM, PGPEP1, CERS2, BBOX1, UGT1A9, PRDX5, REG1A, TLN2, MDH1, GPHRB, DPYS, NUCB1, EZR, CAT, NDUFB5, TMEM116, PPIF, ABLIM3, SLC38A1, CTSA, KL, NOX4, USP2, CMYA5, NDUFS2, ABCC4, CLTC, H2AC6, SAA1, PILRB, DDB1, HMGN3, LAMTOR2, UBE2B, TTYH3, ACLY, PPP1R1A, MORN2, SLC34A2, STK32B, RAD50, CCDC78, NCEH1, RAB17, NIT1, ATP6V0E1, PRR13, NDUFS6, CCND1, NFE2L2, WFDC2, MCCC2, BHMT2, CNPPD1, MGST3, SLC13A1, BCLAF3, SPRING1, OCIAD1, DCTN6, NDUFS4, CLCN3, GRINA, GOLPH3L, NDUFA8, PKP4, CUX1, MAOB, SFXN1, COX6A1, ST13, LMAN2, NFE2L1, COL23A1, TMEM38B, RNASEK, TIMM17A, STX7, PRDX3, MGAT4B, HEBP2, UPP2, ELF3, ACADM, TXN, IL32, HACL2, IVNS1ABP, RAP1GAP, EXOC3, DRC4, WBP2, HLA-C, STON2, FBXL17, CTXN3, AMACR, SLC25A3, PHB1, NIPSNAP1, MCFD2, AGXT2, CHMP2A, ERBB3, HSD17B4, ALDOB, RAB29, LY6E, CISD1, NHERF1, ITM2B, CRYL1, CITED2, ALDH4A1, ATP5MC3, PDCD6, ZNF189, COX14, GPT, HSPA9, STX3, C12orf75, DDRGK1, PDK2, ACO2, HAVCR1, TMEM176A, IGF1R, LGR4, VPS13A, EHHADH, FAM107B, GOT2, LETMD1, NDUFV1, SOD2, ASPA, NEDD4L, PRUNE2, BKGD, STOML2, SPTLC3, AIFM1, GDA, ETFB, SLC25A46, SLC3A1, GSTK1, ACAT1, SLC28A1, SH3YL1, MIF, CMBL, SLC47A1, ATP2B2, MPC1, CYP4V2, OCIAD2, COA3, TTC1, HSPB8, PDZK1, DAB2, PBLD, HADHB, NDUFS1, SLC37A4, ATP1B1, TMEM252, MINDY1, HDHD3, MICAL3, NDUFB6, CFAP68, LPIN3, PIK3R1, CPEB2, DMGDH, RTN4, NDRG1, NPR3, NDUFB2, CAST, SLC39A1, ECH1, ANXA7, NET1, MGST1, SLC16A3, SEC62, ALDOC, ATP5MF, RGL1, TCN2, ATP6V1B2, SLC4A4, NDFIP1, TSC22D1, TRABD2B, SCAMP1, KCNMA1, CLCN5, GHITM, ACTR3C, UBL5, ATP5F1A, COPZ1, BCR, DSP, D2HGDH, UQCRB, HSDL2, MVP, GLYATL1, KHK, FGB, NDUFA3, NDUFB11, RAB3IP, ATP5F1B, ACE2, UQCRQ, SQSTM1, SLC17A1, EIF6, CFI, MMAB, SLC67A1, SAR1B, LRRK2, OPTN, PRKAB1, RNF128, PAIP2, TMBIM6, SLC34A1, SLC12A7, UBD, PHYKPL, MME, ACVR1B, CYP24A1, IL17RB, GPX4, PGAM1, RNF14, EVC, PARD6B, RCAN2, MOCS2, MIOX, TLR3, MLEC, BCL2L13, HSPE1, BAG1, COX5B, SIAE, BICC1, SLC22A5, PFKP, RETREG1, BSG, TCTN1, NCR3LG1, UQCR11, AKR1C3, SLC9A3, PACSIN2, TRAM1, ELOVL7, COX7A2, TMEM98, ZFAND5, SDC1, ALPK2, CTSD, NKAIN4, CISD3, SPR, GTF3C6, HIPK2, KRT8, SLC25A23, SLC16A9, ACO1, KCNJ15, NME5, SEC31A, PXMP2, CC2D2A, PLAAT3, VAMP8, NDUFB7, PTGR1, UGT1A4, PDHA1, PLXDC2, PLIN2, ISCA1, NAPRT, NDUFA9, AASDHPPT, SLC22A11, RNASE4, SPINT1, NDUFS8, MAF, ARHGEF28, KCNJ16, TMEM171, ETFA, GPI, COX7B, TNFSF10, LOC102724197, NHP2, TMEM37, CLPTM1L, LMBRD1, TRIM38, ECHS1, FBXO17, KIFAP3, PATJ, SFXN4, CRYAB, CHMP4B, LARP1, SAMD5, GABARAPL1, COX4I1, EIF4A2, POU3F3, VCAM1, PGRMC2, SLC25A11, F10, MAP7, SEC14L6, UQCRC2, SMPDL3A, SORBS2, PPDPF, LPCAT3, FAM20C, ALDH1A1, UBA5, MOB3B, NDUFA6, LTAP1, PPP2CB, EPS8L2, PHYHIPL, CLU, DMXL1, ENOSF1, CFB, CYFIP2, SAP18, TDP2, ADGRG1, BCL2L1, UGT1A7, OGDH, TM7SF3, ERGIC1, CBR1, CD63, UGP2, FAM149A, A4GALT, ACMSD, PAIP2B, PNPO, KIAA1958, PKLR, ALPI, UNC5CL, TSPAN1, AGMAT, HLA-G, UGT1A6, ABHD14B, ATP5PF, CCT5, TTC21B, SGCB, FN3K, LYPLAL1, SLC2A9, STBD1, SEPHS2, FGD4, KLC4, ATXN7L3B, LARP4, HMOX1, EPB41L4A, RBPMS, PAM, NRXN2, COX7C, RRAGD, SH3BP2, B4GALT5, UGT2A3, CTNNA1, NRBP2, FASTKD1, ATP5MG, EPHX2, CALM3, CLTRN, DIAPH1, DCAF6, NDUFA13, RPRD2, ADI1, METTL9, HPN, ANPEP, SLC6A13, VDAC1, PBXIP1, SDHA, AMN, GRHPR, KRT18, MICU1, RHOBTB1, ST14, GK, IFT80, ITGAV, AIG1, FAHD1, TUB, ISCU, FBXL5, GLYAT, TSPYL1, COX6C, SNX29, GLRX, PEX19, SLC2A2, BLOC1S5, CDK18, EEF1A2, NLGN1, ENPEP, SYT13, TMEM192, AK4, LRP2, SULT1C2, AZGP1, CHCHD10, EIF4EBP3, HINT1, DMTN, RNF5, CLIC4, ZMAT4, ABTB2, GPX3, REEP5, HDGF, SMIM24, RNF44, ABLIM1, CCT3, PLEKHB2, CD151, ALDH1B1, DOC2A, LACTB2, DLD, FXYD2, UFC1, MAOA, TRIM47, DDAH1, SELENOH, PNMA2, RIDA, CHDH, GRPEL1, NUPR1, SELENOP, FIBIN, TRAP1, CPN2, ALDH3A2, AFG3L2, SNX2, BIN1, MAT2B, GC, SYNM, SLC6A12, SYNE2, PAX8, RAB11FIP5, DLAT, NEK6, LRRC19, MTIF3, KCNMB4, SLC35F5, DPP4, BEX3, SNX10, PRAP1, COX5A, TNS1, CNDP2, CRYZ, PCSK6, CDYL2, SPON1, COX8A, NDUFA2, PDZK1IP1, HOMER3, CUBN, DERA, SMG5, TMEM14A, MAPT, CNKSR3, ERBB2, DIRAS2, TMEM63A, CAPN2, SLC39A14, ENPP4, GGT1, BLTP2, TMCO1, ASB13, NDUFA1, TCEAL9, CYCS, FGG, CDH6, CETN2, CHCHD2, WWC1, GALNT11, MAST4, NDUFB10, TMEM140, HSBP1, OGDHL, ACOT13, PDE4D, CCNG1, NNMT, MSRA, IRX3, VAT1

Column: cd-24-0187_supplementary_table_s7_suppst7.xls-spatial_c1-Unnamed_0
Genes (17): MACC1, SLC17A3, MT1G, PTGS1, IL12RB2, TSPAN1, ANK2, PNCK, HILPDA, CYP2J2, EPCAM, HAVCR1, SLC13A1, MT1H, LGALS4, CCDC198, CDH16

Column: cd-24-0187_supplementary_table_s7_suppst7.xls-spatial_c2-Unnamed_0
Genes (152): SST, DLL4, DUSP6, REN, GJA1, PDGFB, ADAMTS9, SHANK3, S1PR3, MYO1B, FOSB, CD36, SNRK, GPR4, NR4A1, INSR, BGN, SLCO2A1, IER2, GSN, GJA4, PHLDA1, PIK3R3, MCF2L, PECAM1, FXYD6, SOCS3, CAVIN2, ENG, ID3, NPDC1, PDGFRB, TINAGL1, RAPGEF5, GJC1, BCAM, COL6A2, DLC1, ECSCR, ANGPT2, CDH13, IGFBP5, TNS2, SPRY1, NRP1, BTNL9, CRIP2, ADGRF5, TIMP3, CALCRL, SLC2A3, CRISPLD2, EXOC3L2, HYAL2, C11orf96, LRRC32, APOLD1, SPRY4, ESM1, ADGRL4, HTRA1, CSPG4, PLVAP, NOTCH3, TM4SF1, TMEM204, NDRG2, JUNB, FCN3, RGS5, ITPRIP, EPAS1, NHERF2, SPARCL1, TMEM88, FOS, LAMB2, F2RL3, ATF3, JAG1, ITGA7, ENPP2, EGFL7, RAMP3, EGLN3, PDE4C, MCAM, COL4A2, VWF, OLFML2A, DIPK2B, SH3BP5, ID1, RASD1, MYL9, PODXL, SPARC, RHOB, PLXND1, LDB2, SEMA3F, PRKG1, TP53I11, EDNRB, NOTCH4, VGF, PTPRB, ESAM, LYVE1, ZFP36, TAMALIN, CLEC14A, ANGPTL4, ADCY3, ADAMTS4, PLPP3, KCNE3, APP, RGCC, CD34, HEYL, STC1, CLEC3B, THY1, RAMP2, PLPP1, ADAMTS5, EGR1, ADAMTS1, S1PR1, LIMS2, IGFBP7, RNASE1, KDR, A2M, TGFBR2, COL4A1, EMP1, PTPRG, HSPG2, TBX2, NID1, PRSS23, SMTN, CDH5, VWA1, ROBO4, COL23A1, DUSP1, RBP7, CD93, ARG2

Column: cd-24-0187_supplementary_table_s7_suppst7.xls-spatial_c3-Unnamed_0
Genes (749): TNKS2, SSR4, WNK1, SHKBP1, CLDN5, MAN2B1, FKBP5, CYLD, MUC16, EGR2, MMP2, GPRIN3, DEF6, UBE2L6, ACTB, TXNDC5, GRK2, AZIN1, PDE1A, FMNL3, ZBTB7A, APOC1, FABP7, ARHGAP17, BTN3A1, GNAI2, TCIM, CLEC2D, HNRNPA3, CPE, GNLY, CD3G, KDM5D, CCL19, FABP5, RASA2, SELENOM, OSTF1, FNBP1, LCP2, ARHGAP45, EGLN2, CCL20, HLA-DQA1, ST6GALNAC6, MYO1G, SEPTIN1, RHOA, SPCS3, TMC6, IFI30, VASP, SMAP2, DUSP4, CCN1, PPM1M, PSMB8, CYBA, SRRM2, JAK3, DUSP6, IL16, CCND2, H4C4, ITGAX, TSHZ2, CD82, RHOG, XPO6, MRTFA, RUNX1, GNB1, HP1BP3, LCK, STX11, PLEKHO2, VASH1, PTPN6, CST7, CELF2, EFHD2, PGD, ITGB2, STK10, LITAF, AXL, ANXA5, MSN, TFPI2, CCDC88A, PTP4A3, AEBP1, CTSZ, CD72, HLA-DPA1, SELENON, SIGIRR, P3H2, ATF3, LAIR1, SKIL, FSTL1, PECAM1, CORO1A, LBH, YPEL3, PIM2, CD7, DENND2D, IL1R1, TBC1D2B, SNCG, TMEM45A, IL7R, TGFBR2, PDE10A, ITGA5, HLA-F, GRAMD1A, C1QB, FGD2, HDAC1, HSPG2, MARCKSL1, IKZF3, LIMD2, ADAM19, VAV1, CDV3, SRPRA, CD74, DDX5, NIN, ADA2, POU2AF1, RASSF4, PRRC2C, H2BC3, UNC93B1, SSR3, SAMHD1, PLVAP, TAP2, SLC15A3, WARS1, FUT8, PTPN7, A2M, STING1, FOS, H2AC11, RILPL2, MARCKS, ZFP36L1, GJA1, PTPA, RAPGEF1, RGS3, CYBC1, ZNFX1, FYB1, H1-3, NAB1, FKBP10, PLTP, SEC24D, FBLN1, PLEC, STAT1, FLII, SLAMF6, WDR26, RASSF5, SAMD9L, TAP1, TCF7, LPXN, C7, CCL5, CD93, CLEC14A, LGMN, CCDC91, EMP3, TLN1, H4C9, MDK, ACP5, INMT, EVL, GBP1, LMO4, PARVG, LAPTM5, IGFBP7, FGG, SYNGR2, RIPOR2, H4C5, ARHGAP9, CDC42SE1, LHFPL6, RAB43, PSAP, EMILIN1, CARD16, OAZ1, NFKB2, RAC2, C1orf162, THEMIS2, PLA1A, ARPC2, NCKAP1L, SERPINB9, CYRIB, LAMA4, PRF1, SH3BP5, H4C1, PLEK, CCND3, ISG20, AIF1, TRAF5, MT1X, OLFML3, FAM89B, TMC8, CSF1R, RHOH, WIPF1, CMTM3, NAIP, ELL2, CD96, SELPLG, XBP1, TIGIT, ARPC3, CRIP1, PCNX2, SPARC, ANKRD44, RAB42, CST3, SFMBT2, TNFRSF9, LIPA, SERPINF1, APOBEC3G, CALR, PPP1R18, ANXA1, RCSD1, APOE, CXCL9, SDF2L1, RFX5, SH3BP1, PDE4B, CYP1B1, OLFML2B, H2BC9, TPM2, C1QC, SAMD3, VAMP5, NKTR, CRISPLD2, S100A9, CALHM6, IRF4, PSMB10, FBLN2, ARHGEF1, KCTD12, S100A4, COL6A2, PARP14, CLDND1, SRGN, SFRP4, MFSD1, PEA15, MCAM, ARPC4, GUK1, HNRNPUL1, MKNK2, CIITA, TUBA4A, PREX1, IL2RG, MYD88, GLUL, TNC, YIF1B, EGR1, CXCR4, TOP2B, COL4A1, CSF1, F13A1, PLOD2, MPEG1, CNN2, ARGLU1, HNRNPLL, ANKRD13D, PRDM2, EDEM1, CXCL11, DR1, TGFBI, BIRC3, CD3D, SEMA4D, H3C11, TYROBP, MGP, FOXP1, GMFG, CNPY3, NIBAN2, ITM2A, C1QA, THBS2, SOCS1, TFPI, COPG1, UBD, RNF166, BCL3, SLA, CD52, DNMT1, FLNA, DGKA, MICAL2, NCOA3, HCST, ILF3, FGB, CAVIN1, COLGALT1, TCF4, PDGFRB, EFEMP1, CD8B, CD79A, LRCH4, C1R, TGFB1, H2AC8, NR4A1, SLC8A1, PPP2R5C, BGN, AGAP2, MAP4K1, SLFN5, SOCS3, JUNB, LSP1, IFI6, CAPZB, VOPP1, TIMP1, BTN3A2, IER2, MMP9, TAPBP, FGL2, OAS2, ITM2C, PTPRE, COL15A1, PALLD, RCC2, NUP210, CARD8, ACTR3, CASP4, CD44, CRLF3, MAP7D1, IL10RA, GBP4, CERCAM, C3, TP53I11, ADAMTS4, BIN2, TPSB2, ANXA6, TGM2, B2M, DPP9, MACF1, ARID5A, ARHGAP4, INPP5D, FCMR, CTSK, PLXND1, GLIPR1, ARL6IP5, PIK3CD, CD53, RBM5, ETS1, HLA-DMA, H2AC7, CCDC85B, EVI2A, POSTN, HLA-DOA, SULF1, GIMAP1, FCGBP, CYTH4, FKBP11, SLAMF8, ATP8B2, STAT2, SNX20, SPI1, KLF13, DRAP1, HLA-DRB5, H4C8, SDC3, CCDC88B, MFGE8, ZNF101, SST, TENT5C, TBC1D10C, H3C4, CTNNB1, ACTA2, NCOR2, CD81, ACAP1, ST8SIA4, PCOLCE, ARHGEF2, MXD4, NLRC5, MXRA8, RHOF, GTPBP1, F2R, CTHRC1, FRZB, H2BC15, VSIG4, CYBB, FBN1, CFH, SERPING1, ITGA4, RASGRP1, VWF, IFI44L, KPNA2, S100A6, SASH3, LTBP3, GYPC, TBC1D1, COL1A2, HLA-E, IRF1, PLXDC1, KLRK1, IRF8, GSTP1, KIAA0930, RCAN3, TNXB, UCP2, EML3, TRAF1, HCLS1, PGF, GIMAP4, SIGLEC10, ICAM2, CD40, XAF1, RAB31, HLA-DMB, THBS1, CCL4, IKZF1, XCR1, CD163, ACKR1, LYZ, TBC1D4, SHC1, SRSF3, RAB27A, FXYD6, COL1A1, SAA2, LTB, ZDHHC20, GPR65, MRC2, SERPINE1, H1-10, CHSY1, PITPNA, TRIM8, LAG3, IL4R, FLI1, EHBP1L1, ARHGDIB, H3C10, CBX4, IFI27, DDIT4, SLCO2B1, CRELD2, HLA-DPB1, RAP1A, PHF19, GBP2, IER3, CREB3L2, S100A8, CD3E, DEK, CDC25B, GGT5, SLAMF7, NICOL1, C1QL1, NFKBIA, RHBDF2, SMARCA2, S100B, KLHL5, GPSM3, PFN1, CMTM6, NIBAN1, ARF4, GOLPH3, GALNT2, NABP1, CBLB, H3C8, PTPRC, CCDC80, FCGR3A, MMP14, HMGA1, CYTIP, PSD4, WDFY4, CCN2, C2, SLC20A1, IFITM1, CXCL13, SRSF5, WDR1, COL5A1, CYTH1, VPS13C, MGAT1, SEMA4A, PSMB9, GZMA, TMSB4X, HDAC7, IDO1, CDH11, TNFRSF1B, LGALS1, RABAC1, COPE, SCPEP1, SKAP1, AOAH, PRDM1, RNF213, RASSF1, DCN, CCDC69, DERL3, VSIR, SUN2, CHST15, UBP1, LST1, IL2RB, PLAAT4, CD37, SIRAL2, RGS19, ORMDL3, PSMA5, ICAM1, SEPTIN6, KLHL6, IKBKB, IFNGR2, MOB1A, BTG2, SELL, ENTPD1, STK17B, LRP1, PLEKHO1, ZFP36L2, NFATC2, CAPG, TCIRG1, ARHGAP25, CSK, FCER1G, SMCHD1, MYH9, HLA-DRA, LCP1, GBP5, FMNL1, GMIP, PPP1R9B, BACC1, EPSTI1, TIMP3, H2BC17, CCDC167, FSCN1, H4C6, CNBP, STK4, SHISA5, GSN, SAT1, CDK6, AKNA, WASF2, TAGLN, PTGDS, ZYX, PDCD4, ACTN1, ADGRE2, CTSS, IFI44, MYADM, PDIA4, SPOCK2, MS4A6A, IFITM3, MZB1, PSTPIP1, USF2, EOMES, MT2A, H2AC13, TIMP2, ID3, APOL1, PARP15, H2BC13, COL6A3, H2AC21, ARL4C, C11orf96, DOCK2, FOSB, ZEB2, IFI16, WDR82, JCHAIN, ENG, IL21R, IQGAP1, PPM1G, TRAF3IP3, LUM, EHD4, SH2D1A, CD200, PLA2G2D, FN1, H1-5, SEC61A1, APOL3, MCL1, HIF1A, FXYD5, LAP3, FPR3, PALM2AKAP2, CD8A, CD14, TOR3A, ISLR, ARPC1B, SIRPG, RRAD, TACC1, HERPUD1, HNRNPR, STAT5A, C1S, BST2, NECAP2, EMP1, SH3BGRL3, MYL9, CSNK1G2, PROS1, TRIM22, ITGB1, LTBP4, CLEC2B, HECA, NKG7, COL3A1, CD4, ECE1, TYMP, PLSCR1, HLA-DRB1, SIPA1, COTL1, GRN, ICAM3, H1-4, TNK2, CD27, ARF1, ATP2A3, GIMAP5, PLEKHG2, CTSC, SRSF7, H4C2

Column: cd-24-0187_supplementary_table_s7_suppst7.xls-spatial_c4-Unnamed_0
Genes (268): IL21R, IRF1, SLC1A3, ARL4C, ITGAX, APOL3, CTSZ, HLA-DRA, GBP4, H1-5, AOAH, CCL4, CAPG, SLA, CXCL12, UBD, TREM2, EPSTI1, CALHM6, APOC1, FCGR3A, H3C10, CD68, SERPINA1, ITM2A, ITGA4, RNF213, ADA2, CASP4, ITGB2, HLA-DMB, LAIR1, IFI16, FCGR2A, H3C8, CD163, NPC2, PLEK, RAC2, HLA-DPA1, TNFRSF9, CAPZB, CTSC, DEK, SH3BGRL3, LSP1, SLAMF7, H3C11, CD27, PLAUR, CTSS, RFX5, FGL2, HAVCR2, H2BC17, NR1H3, B2M, CXCL13, PPP2R5C, H2AC11, MAP4K1, STK17B, SPI1, NCKAP1L, TCIRG1, LITAF, AKNA, IL10RA, SFMBT2, NFATC2, NPL, ARHGAP9, MS4A4A, LGALS3, HLA-E, FXYD5, LYZ, TAP1, EFHD2, H2AC21, BST2, H1-4, APOL6, EVL, HLA-DQA1, GBP1, GPSM3, IRF8, PTPRC, GM2A, NABP1, LIMD2, SMAP2, CD52, STAB1, CD37, TBC1D10C, ARHGAP45, LCP2, CLEC2D, IFI44L, GZMA, HLA-DMA, C1orf162, LAP3, CD74, RAB27A, H3C4, SLCO2B1, IKZF1, FTL, WARS1, CST3, PLAAT4, TNFAIP2, SAT1, STK10, PSMB9, S100A4, BMP2K, KLRK1, MAFB, STAT1, CD3G, SCPEP1, FCGRT, CD44, MPP1, CD86, COTL1, SRGN, H4C6, GNAI2, LAG3, VAV1, GBP2, CD3D, H4C1, ARHGAP4, H4C4, CD84, CSF1R, PFN1, SNX20, FYB1, WIPF1, PLEKHO1, GBP5, CSK, ACP5, ASAH1, TIGIT, ARRB2, C3, MAN2B1, LST1, CXCL9, ACTB, FCER1G, EOMES, CREG1, MFSD1, LGMN, H4C9, CCL5, GPR65, ADGRE2, MPEG1, FNBP1, CTSB, CYBB, CORO1A, CIITA, TMC8, CD72, VCAM1, UCP2, UBE2L6, PSMB10, EHBP1L1, SLC15A3, STAT5A, SEPTIN6, IL2RG, TAP2, F13A1, HLA-DOA, NAGK, NCOR2, FPR3, CCDC88B, RGS1, GRN, NAIP, IGSF6, GRK2, IDO1, C1QC, HCLS1, FCGR3B, LAPTM5, CD40, CEBPA, SLAMF8, HLA-DPB1, HNRNPLL, CLEC7A, LCP1, NKG7, JAK3, PIK3AP1, LIPA, SDC3, DOCK2, BIRC3, SEPTIN1, H2BC15, GPNMB, ARHGEF1, ARHGDIB, CD8A, MS4A6A, THEMIS2, SAA2, DUSP4, CLEC2B, CTSH, CD14, TMSB4X, SAA1, CPVL, IFI30, MERTK, PSME2, GMFG, MARCKS, PSME1, CD3E, CD4, C1QB, CD53, GIMAP4, AIF1, DENND2D, CST7, SAMHD1, MS4A7, GC, PSAP, DNASE2, CXCR4, CD96, PARVG, WDFY4, PLTP, HLA-F, SERPING1, C1QA, CARD16, APOE, CYRIB, SH3KBP1, VOPP1, TYROBP, LTB, PLEKHO2, TYMP, TNFSF13

Column: cd-24-0187_supplementary_table_s7_suppst7.xls-spatial_c5-Table_S7_Genes_of_which_expression_is_signifcantly_higher_in_individual_spatial_clusters
Genes (91): GLUL, COL5A1, FBN1, SFRP2, TPM2, KCNS3, OLFML2B, ACTA2, HSPB6, SPINK13, C1QTNF3, AEBP1, SYBU, COL5A2, HEYL, CNN1, PPL, PDLIM3, PPP1R14A, SOD3, CCN2, IGFBP7, SLIT3, COL6A3, FBLN5, COL1A1, MUC1, HLA-DRB1, HLA-DRB5, C1orf198, COL6A2, MYL9, COL18A1, CNOT12, POSTN, PALLD, HSPB1, TAGLN, NIBAN2, DKK3, MT2A, SPARC, IL20RB, CAVIN1, GGT5, COL6A1, MXRA8, TFCP2L1, RARRES2, FN1, FSTL1, FKBP5, ZBTB16, LOX, COL3A1, SULF1, GPC3, EMILIN1, NRCAM, FSTL3, BGN, CCDC80, LAMC1, AOC1, SNCG, FABP7, GXYLT2, COL1A2, PDE1A, VGLL3, INHBA, DCN, RARRES1, LTBP4, MGP, PXDN, COL4A2, MYLK, PLN, MFAP4, IL1R1, TIMP1, LUM, COL16A1, REG1A, COL4A1, C7, FBLIM1, MICAL2, SYNPO2, THBS2

Column: cd-24-0187_supplementary_table_s7_suppst7.xls-spatial_c6-Unnamed_0
Genes (163): C3, CTSZ, NIBAN2, CD68, ANXA2, DCDC2, MT1G, CYP2J2, LGALS4, LYZ, ITIH5, ITGA3, ITPKC, ADAM9, CA12, RHEX, CCN1, HLA-C, SPINT2, EGFR, CLMB, CTSB, LUM, KRT18, MYC, THBS1, PDZK1IP1, SLC2A1, LY6E, HLA-DRB1, CSTB, BIRC7, GLUL, ZNF888, PAM, SLC11A1, PTGS1, CKB, NBL1, ID1, FTL, SLCO2B1, RETREG1, ANPEP, SLC22A5, DEPP1, SLC39A14, MT1H, VNN1, ELL2, PPP2CB, TAGLN2, BACE2, KCTD12, RNASET2, ITGB8, QSOX1, DUSP1, PLIN2, TMEM243, HILPDA, UBR4, TSPAN1, DHCR24, ZNF248, SGPP2, EDN2, FAH, LOX, ACSL1, NAMPT, CDKN1A, LAMB1, HK2, AHNAK2, NKD2, PPL, PGF, SGK1, JUN, SPP1, HLA-DRB5, CEBPD, TMEM91, AHNAK, SAA1, TNFRSF6B, APOE, AGRN, ENO1, DUSP23, SAA2, MARVELD1, ANK2, ITGB4, KRT8, CFH, VSIG4, TMEM265, WDR13, MT2A, IGFBP3, MT1X, FABP7, FOS, GPNMB, ZFP36, VEGFA, ERRFI1, HPCAL1, LOXL2, CTSD, FKBP5, CDH16, PFKP, CLDN7, ANXA3, ANGPTL4, MET, LPCAT1, CAPG, COL1A1, SEMA4B, SPINK13, COXFA4L2, GADD45B, CISH, RHOB, GPX3, PFKFB3, TGFBI, TTC39A, EGR1, S100A8, HSD3B7, PGCKA1, CYB5R3, HNF4G, DDIT4, BIRC3, RARRES2, MT1E, CCL18, RRAD, PPP1R3B, TNFRSF12A, MT1F, SERPINA1, HPN, CARHSP1, SOCS3, SPON2, GADD45A, ATF3, LGALS3, NNMT, SH3TC1, FGB, MAL2, SOD2, WWC1, ZFP36L2, CD163

Column: cd-24-0187_supplementary_table_s7_suppst7.xls-spatial_c7-Unnamed_0
Genes (169): NUSAP1, TNFRSF21, CXCR4, AGAP9, H2BC11, CYP2J2, LOC102724197, CYB5A, SPTLC3, LCP1, GLYATL1, BTN3A2, SLC5A1, MDH1, H2BC9, CLU, UGT1A1, CRYAB, LGALS2, ARHGAP11A, GGT1, H2BC17, DAB2, SLC2A9, HAVCR2, ALDOB, CCNG1, RRAGD, PTER, TXN, HNMT, PDZK1, H4C8, STK17B, H3C10, CXCL9, CXCL14, SLC47A1, LGALS3, NDUFB6, DEK, H2AC21, GC, HLA-A, OGDHL, GZMA, H4C3, RGS1, H4C4, KCNJ15, MYOCOS, NUCKS1, CXCL13, MKI67, PMVK, ACE2, CORO1A, TNFRSF9, VPS13A, AZGP1, H2AC13, ACAT1, PRC1, MIOX, RIT1, UBD, SPAG5, H2BC15, NOX4, STMN1, KPNA2, H1-4, H2AZ2, CMBL, MPC1, TPX2, FMO1, SLC4A4, REPS2, IVNS1ABP, AK4, AMACR, ALDH3A2, H3C1, EZH2, CLTRN, EPHX2, EZR, H2AC11, ANP32E, VCAM1, H2AC4, GLYAT, CUBN, H1-5, IL32, SLC16A9, TOP2A, CD27, H4C9, ZNF189, HSD17B11, ATP5PB, PKP4, RGL1, H2BC13, SLC22A2, PCK1, DNPH1, NAT8, UPP2, ADGRG6, ZFAND5, RETREG1, H2BC3, DUSP4, CDHR5, PCLAF, UBE2C, SH3KBP1, H2BC5, H2AC7, H3C8, RB1, NCOR2, COTL1, GPX3, SPON1, SLC3A1, H4C2, BBOX1, H2AX, H4C6, H4C1, NKG7, SPATS2L, H3C4, UQCRQ, GAMT, SLC5A10, CD3D, MAST4, LRRC19, AGXT2, H1-3, GPD1, ATP1B1, RUFY3, STAT1, UGT1A9, H4C5, TGIF1, RBP5, H2AC8, CYP24A1, CNDP2, SLC34A2, LTAP1, LRP2, SELENOP, RRM2, H3C11, ALPI, PDK4, SLC5A12, NSA2, ARHGDIB, NET1, ATP6V1B2

Column: cd-24-0187_supplementary_table_s7_suppst7.xls-spatial_c8-Unnamed_0
Genes (34): MXRA8, HBA2, CPE, MT1X, CYP24A1, SAA2, STEAP3, NKD2, APOE, HSPB1, COL3A1, KRT8, FGB, FABP7, MT2A, PPP1R1A, GLUL, TMEM100, C1R, SGPP2, C7, FKBP5, HBA1, COL1A2, SAA1, LUM, SPON2, SYBU, TFPI2, COL1A1, HTRA1, REG1A, MUC1, COL6A3
